Source: Rummagene, which extracts columns of genes from supplementary tables. Genes are given as human symbols even where the study used another organism, and not in the table's order.

Genes (5): KRT19, GPC3, HSPA1A, KRT7, ARG1
Column: GHFBB-13-S29.nxml--Biomarker
Caption: Histopathological biomarkers for liver cancerHSP70GSGPC3Hep Par1ARG1CK19CK7

Paper: PMC7881406
